Paper: PMC8432899
Gene lists read by software from the paper's tables and supplementary files (Rummagene). Names were converted to human gene symbols, whatever the organism studied; row order is not kept.

Column: pgen.1009770.s011.xlsx-S3_Table-S3_Table_Differentially_expressed_genes_from_RNA-seq
Caption: 337 differentially expressed genes (DEGs) (FDR < 0.05; Figs 4B and S4 and S5, **S3 Table**)  Differentially expressed genes from RNA-seq.(XLSX)  Click here for additional data file
Genes (272): CPAMD8, FAS, KIF11, MSMP, ARHGAP30, CDCA7, MKI67, GABRA5, SAAL1, CDH4, MUC1, TRIM47, MUC13, PARP8, MZB1, IKBKE, IFI35, BUB1B, RNF216, UBE2L6, WIF1, ADGRF4, RAC2, CSF2RA, LY6E, P3H2, VNN1, EVA1A, DOCK2, TNFRSF17, FAM3B, LACC1, LYG2, IRF7, MARCO, CH25H, BLVRA, MCM3, GPR39, IRF4, HAAO, MIS12, SRGN, PLAC8L1, IL7R, ASPM, VAV1, CD8A, RIGI, PTPRZ1, ZNFX1, TRANK1, CKS1B, TMEM106A, ANO1, KNTC1, C1QA, SGMS2, CD74, CDCA2, HCLS1, HELZ2, EDA2R, SLBP, CMPK2, TAPBPL, NLRC5, NOXO1, TENT5A, ORC1, DDX60, ARHGAP25, IMPA2, CSF3R, SAMD9L, ACSL5, SCNN1A, CNP, CDC20, PARP12, ANLN, FOXA1, CDK1, CACNA2D4, CENPN, GZMA, ATP13A4, TNFRSF14, KIF18B, XKR5, CORIN, FMNL1, NCAPG, IRF1, C1QB, NOX1, ZDHHC13, PBK, AP3B2, ANGPTL4, ETV7, HACD4, LITAF, CTSS, STING1, DTX3L, SERPING1, HERC4, OGFR, E2F1, NCF1, APOD, TAFA1, RSAD2, AKR1D1, CYSLTR2, LCP2, IL12RB1, EIF2AK2, CENPF, PTTG1, SOCS1, IGLL1, SLC5A8, C3AR1, IFIH1, MCM2, KPNA2, NMI, TRIM25, CASP7, PARP9, VIT, TBX3, FRK, APOBEC1, ABCA12, GCH1, LCP1, CLDN23, ACKR4, AURKB, PRPS2, STAT1, XAF1, HMMR, IKZF3, OTOR, CYBB, SOCS3, TMEM140, MMP7, PIK3R6, IFI6, N4BP2L1, FCHO1, PTPRC, CX3CL1, ANKK1, DLGAP5, CALHM6, IRF9, FGFBP1, HAPLN4, KLHL6, SPI1, GJB2, RNF213, USP18, PCDH10, ADGRF5, GGT1, RGS1, RGS18, KIF4A, FYB1, NEK2, CKAP2, OSMR, CHRNA4, PLXNC1, ALOX5AP, C1S, TLR7, CLDN1, HJURP, CCDC80, KIF23, SLITRK3, ITGB2, COMTD1, SLC6A14, PLSCR1, PCOLCE2, MGAT1, NCAPH, PLK1, PML, CLIC2, IKZF1, PRC1, NOS2, BCL2L14, PARP14, ARHGAP8, KRT19, IL2RG, MOV10, TK1, MYD88, UBE2C, CR1, B2M, LCNL1, APBB1IP, CALCB, BUB1, PADI3, CSF2RB, CCR5, C1R, ZC3HAV1, TOP2A, CDS1, PRDM1, ACSBG2, VDR, IRF8, LAMP3, FKBP11, RLBP1, CCNB3, STAT4, NFAM1, JCHAIN, NECAB1, NQO2, TOR1B, KNL1, ZAP70, MPEG1, PHF11, NGEF, IFIT5, PIK3R5, EPSTI1, PINLYP, ITGA4, DHX58, SLC16A3, LYPD1, DRAM1, ABCG2, ERI2, NABP1, CD2, COL20A1, MYO1F, MAST3, NFKBIZ, CD244, ANO9, SAMHD1, IRF5, HCK, STOM, CIITA, CD3D, ASS1, CD3E, ARHGAP45, SCN4B
